Source: Rummagene, which extracts columns of genes from supplementary tables. Genes are given as human symbols even where the study used another organism, and not in the table's order.

Genes (7): VCAN, TNXB, FN1, ACAN, COL11A2, COL2A1, COL11A1
Column: KOGG_16_1735239.nxml--Gene
Caption: variety of collagens are highly expressed in the palate and dynamically remodeled during palatogenesis (**Tables 1**)  Cleft palate-related ECM gene mutation in human and miceCOL2A1Kniest dysplasia (OMIM 156550)Platyspondyly lethal skeletal dysplasia (OMIM 151210)COL11A1Marshall syndrome(OMIM 154780)COL11A2Nance-Insley syndrome(OMIM 215150)FN1Conditional knock out FN1 in mesoderm cellsTNXBACANVCAN

Paper: PMC7531623
